Paper: PMC12396419 (part 4 of 10)
Gene lists read by software from the paper's tables and supplementary files (Rummagene). Names were converted to human gene symbols, whatever the organism studied; row order is not kept.

Column: mmc3.xlsx-ALk1-2-Gene_names
Genes (685): ABLIM1, ACAA2, ACADM, ACADS, ACADSB, ACADVL, ACAT1, ACO1, ACO2, ACOT13, ACOT9, ACP1, ACSL1, ACSS1, ACTA1, ACTC1, ACTN1, ACTN2, ACTN4, ADH5, ADPRHL1, AFG3L2, AGL, AHNAK, AIFM1, AK1, AK2, AK3, AK4, ALAD, ALB, ALDH2, ALDH4A1, ALDH5A1, ALDH6A1, ALDH7A1, ALDH9A1, ALDOA, ALDOC, AMBP, ANKRD1, ANXA1, ANXA11, ANXA3, ANXA5, ANXA6, APCS, APOA1, APOA4, APOE, APOH, APOOL, ARL6IP5, ARPC3, ARPC4, ASAH1, ATP1A3, ATP1B1, ATP5F1A, ATP5F1B, ATP5F1C, ATP5F1D, ATP5ME, ATP5MF, ATP5MG, ATP5MK, ATP5PB, ATP5PD, ATP5PF, ATP5PO, ATPAF2, B2M, BAG3, BANF1, BCAM, BCAP29, BCAT2, BCKDHA, BCKDK, BCL2L13, BCS1L, BDH1, BGN, BLVRB, BSG, C17orf58, C1QB, C1QBP, C1QTNF5, C3, C8G, C9, CALD1, CALR, CALU, CANX, CAPN1, CAPZA2, CAPZB, CASQ2, CAST, CAT, CAV1, CAV2, CAVIN1, CAVIN2, CAVIN3, CAVIN4, CCDC141, CCT3, CCT4, CCT6B, CCT7, CCT8, CDC42, CDH13, CDH2, CDV3, CFH, CISD1, CKB, CKM, CKMT2, CLTB, CLTC, CLU, COL15A1, COL18A1, COL1A1, COL1A2, COL3A1, COL4A1, COL4A2, COL6A1, COL6A2, COL6A3, COL6A6, COL8A1, COQ3, COQ5, COQ6, COQ8A, COQ9, COX17, COX4I1, COX5A, COX5B, COX6A2, COX6B1, COX6C, COX7A1, COX7A2, COX7C, COX8A, COXFA4, CP, CPNE3, CPT1B, CPT2, CRAT, CRIP2, CRYAB, CRYM, CRYZ, CS, CSRP1, CSRP3, CSTB, CTNNA1, CTNNA3, CTNNB1, CTSD, CYB5A, CYB5B, CYB5R1, CYB5R3, CYC1, CYCS, DAG1, DARS1, DBI, DBT, DCXR, DDT, DECR1, DES, DGLUCY, DIABLO, DLAT, DLD, DLST, DMAC1, DMD, DPH7, DPYSL2, DSP, DSTN, DUSP3, DYNC1H1, ECH1, ECHS1, ECI1, ECI2, EEF1A2, EEF1D, EEF1G, EEF2, EHD2, EHD4, EIF4A2, ELAVL1, ELN, ELOC, EMILIN1, ENO1, ENO3, ERH, ETFA, ETFB, ETFDH, EZR, F13A1, F9, FABP3, FABP4, FABP5, FAM162A, FBLN1, FBLN2, FBLN5, FBN1, FGA, FGB, FGG, FH, FHL1, FHL2, FIS1, FLNA, FLNC, FN1, FSCN1, FTH1, FUNDC2, FXYD1, GANAB, GAPDH, GBE1, GCDH, GDI2, GJA1, GLO1, GNG12, GOT1, GOT2, GPC1, GPD1L, GPI, GPX3, GRHPR, GSN, GSR, GSTK1, GSTO1, GSTP1, GUCY2D, GYG1, GYS1, H1-0, H3-7, H4C1, HADH, HADHA, HADHB, HAGH, HBA1, HBB, HBD, HDHD5, HHATL, HIBADH, HIBCH, HIGD1A, HK1, HNRNPA2B1, HNRNPD, HNRNPK, HNRNPM, HNRNPU, HP, HPSE2, HRC, HRG, HRNR, HSD17B10, HSDL2, HSP90AA1, HSP90AB1, HSP90B1, HSPA5, HSPA8, HSPA9, HSPB1, HSPB2, HSPB6, HSPB7, HSPB8, HSPD1, HSPG2, IARS2, IDH2, IDH3A, IDH3B, IDH3G, IGFALS, IKBIP, ILK, IMMT, IQGAP1, ITGA7, ITGB1, ITIH3, ITIH4, IVD, JUP, KATNAL2, KGD4, KRT1, KRT10, KRT2, KRT9, L2HGDH, LAMA2, LAMA4, LAMA5, LAMB1, LAMB2, LAMC1, LANCL1, LBP, LDB3, LDHA, LDHB, LDHD, LGALS1, LGALS3, LGALS3BP, LMNA, LMO7, LONP1, LRPPRC, LUM, LYPLAL1, MAOA, MAOB, MAP4, MAP7D1, MAPK1, MB, MCCC1, MCCC2, MDH1, MDH2, ME2, MFAP4, MFAP5, MFGE8, MGST3, MIF, MLIP, MLYCD, MPC2, MSN, MT-ATP6, MT-CO1, MT-CO2, MT-CO3, MT-CYB, MT-ND2, MT-ND4, MT-ND5, MTCH1, MTCH2, MYBPC3, MYH11, MYH13, MYH3, MYH6, MYH7, MYH7B, MYH9, MYL2, MYL3, MYL4, MYL5, MYO1A, MYO1C, MYOM1, MYOM2, MYOM3, MYOZ2, NACA, NAP1L4, NDUFA1, NDUFA10, NDUFA11, NDUFA12, NDUFA13, NDUFA2, NDUFA3, NDUFA5, NDUFA6, NDUFA7, NDUFA8, NDUFA9, NDUFAB1, NDUFB10, NDUFB11, NDUFB2, NDUFB3, NDUFB4, NDUFB5, NDUFB6, NDUFB7, NDUFB8, NDUFB9, NDUFS1, NDUFS2, NDUFS3, NDUFS4, NDUFS5, NDUFS6, NDUFS7, NDUFS8, NDUFV1, NDUFV2, NDUFV3, NEBL, NES, NFS1, NIBAN1, NID1, NID2, NIPSNAP2, NIPSNAP3A, NIPSNAP3B, NLRX1, NNT, NONO, NPM1, NRAP, OBSCN, OCIAD1, OGDH, OGN, OPA1, OXCT1, P4HB, PAFAH1B2, PARK7, PCBP1, PCBP2, PCCA, PCCB, PCMT1, PCOLCE2, PCYOX1, PDHA1, PDHB, PDHX, PDIA3, PDIA6, PDLIM1, PDLIM3, PDLIM5, PDP1, PEBP1, PFKM, PFKP, PFN1, PGK1, PGM1, PGM5, PHB1, PHB2, PHPT1, PKM, PKP2, PLEC, PLG, PLIN4, PLN, PMPCA, PMPCB, POSTN, PPIA, PPP2R1A, PRDX1, PRDX2, PRDX3, PRDX5, PRDX6, PRELP, PRKACA, PRKAR1A, PRRC1, PRXL2A, PSMA3, PSMA4, PSMA5, PSMB1, PSMB5, PSMB7, PSMD11, PSMD9, PTGES2, PYGB, PYGM, RAB21, RAB7A, RAN, RDH13, RMDN1, RPL14, RPL15, RPL19, RPL21, RPL24, RPL27, RPL28, RPL31, RPL3L, RPL4, RPL7, RPLP1, RPLP2, RPN1, RPN2, RPS13, RPS14, RPS15A, RPS16, RPS18, RPS19, RPS20, RPS23, RPS24, RPS25, RPS3, RPS3A, RPS4X, RPS8, RPS9, RPSA, RRAS, RSU1, RYR2, S100A1, S100A4, S100A6, S100A9, SAMM50, SAPCD2, SDHA, SDHB, SELENBP1, SEMA3C, SERPINA1, SERPINA3, SERPINB6, SERPINC1, SERPINF1, SERPINH1, SF3B1, SFPQ, SGCB, SGCD, SGCG, SIAE, SLC16A7, SLC25A11, SLC25A12, SLC25A13, SLC25A20, SLC25A3, SLC25A4, SLC25A5, SLC25A6, SLC27A6, SLC8A1, SLMAP, SMOC2, SMPX, SMYD1, SNTA1, SOD2, SORBS1, SORBS2, SPTAN1, SPTB, SPTBN1, SRI, SRL, SRPX, SSBP1, SSPN, STIP1, STOM, STOML2, SUCLA2, SUCLG1, SUCLG2, SVIL, SYNM, SYNPO, SYNPO2, SYNPO2L, TAGLN, TAGLN2, TCAP, TF, TFG, TGFBI, TGM2, TIMM13, TIMMDC1, TINAGL1, TJP1, TLN1, TMEM65, TMLHE, TMOD1, TMSB10, TMSB4X, TNNC1, TNNI3, TNNT2, TNS1, TNXB, TOMM22, TOMM70, TPI1, TPM1, TPM2, TPM3, TPM4, TST, TTN, TTR, TUBA4A, TUBA8, TUBB4B, TUFM, TXN, TXNRD2, UBN2, UGP2, UNC45B, UQCR10, UQCR11, UQCRB, UQCRC1, UQCRC2, UQCRH, UQCRQ, USP14, VAPA, VCL, VCP, VDAC1, VDAC2, VDAC3, VIM, VIRMA, VPS11, VPS35, VTN, WARS1, WDR1, XIRP1, YWHAB, YWHAE, YWHAG, YWHAQ, YWHAZ

Column: mmc3.xlsx-AA1-1-Gene_names
Genes (545): A2M, ABHD14B, ACAA2, ACADM, ACADVL, ACAT1, ACLY, ACO1, ACO2, ACTN1, ACTN4, ACTR2, ACTR3, ACY1, ADD1, ADH5, AGMAT, AGRN, AHCY, AHNAK, AIFM1, AKAP12, AKAP6, AKR1A1, ALB, ALDH1A1, ALDH1B1, ALDH2, ALDH4A1, ALDH6A1, ALDH7A1, ALDOA, ALDOB, ALDOC, AMBP, ANPEP, ANXA1, ANXA4, ANXA5, ANXA6, ANXA7, APCS, APOA1, APOA4, APOA5, APOE, APOH, AQP1, ARHGAP1, ARHGDIA, ARHGDIB, ARL6IP5, ARPC1B, ARPC3, ARPC4, ASAH1, ASS1, ATP1A1, ATP1B1, ATP5F1A, ATP5F1B, ATP5F1C, ATP5MF, ATP5PD, ATP5PF, ATP5PO, ATP6V1A, ATP8A1, BANF1, BASP1, BBOX1, BCAM, BDH2, BGN, BKGD, BLVRB, C1QC, C3, C4A, C4B, C4BPA, C5, C6, C7, C8A, C8B, C8G, C9, CA1, CA2, CALB1, CALD1, CALML5, CALR, CANX, CAP1, CAPG, CAPN2, CAPZB, CAST, CAT, CAVIN1, CBL, CBR1, CD44, CD59, CD74, CD81, CDC37, CDC42BPB, CDH16, CETN2, CFAP44, CFH, CFHR1, CFHR5, CHTOP, CIRBP, CLIC1, CLIC4, CLTC, CLU, CMBL, CNDP2, CNN1, CNN3, COL12A1, COL14A1, COL15A1, COL18A1, COL1A1, COL1A2, COL21A1, COL3A1, COL4A1, COL4A2, COL4A3, COL4A4, COL4A5, COL5A2, COL6A1, COL6A2, COL6A3, COPE, CORO1A, CORO1C, COX4I1, COX5B, COX6C, CP, CPA4, CPB2, CRIP2, CRP, CRYAB, CRYL1, CRYZ, CS, CSNK2A3, CSRP1, CSRP2, CSTA, CTNNA1, CTSA, CTSD, CTSZ, CUTA, CYB5R3, CYCS, DAB2, DBN1, DBNL, DCD, DDAH1, DDC, DECR1, DLST, DNASE1L3, DPT, DPYSL2, DSG1, DSTN, ECH1, ECHS1, ECI1, ECI2, EEF1B2, EEF1G, EHD2, EHD4, ELAVL1, EMILIN1, ENG, ENO1, EPB41L2, ERH, ESD, ETFA, ETFB, EZR, F13A1, F3, F9, FAM169A, FBLIM1, FBLN1, FBN1, FBP1, FCN1, FGA, FGB, FGG, FH, FKBP1A, FLG2, FLNA, FLNB, FN1, FTL, GANAB, GAPDH, GATM, GCM2, GDI1, GDI2, GGT5, GIMAP8, GLUD1, GNA11, GNG12, GOT2, GPI, GPX3, GRIK2, GSN, GSR, GSS, GSTK1, GSTP1, H1-5, H4C1, HADH, HADHA, HADHB, HBA1, HBB, HBD, HCLS1, HDGF, HEPH, HIBADH, HLA-A, HLA-C, HLA-DRA, HNRNPA0, HNRNPA2B1, HNRNPA3, HNRNPD, HNRNPDL, HNRNPH3, HNRNPK, HNRNPL, HNRNPM, HNRNPU, HOGA1, HP, HPX, HRG, HRNR, HS6ST3, HSD17B10, HSDL2, HSP90AA1, HSP90AB1, HSP90B1, HSPA5, HSPA8, HSPA9, HSPB1, HSPD1, HSPE1, HSPG2, IDH1, IDH2, ILK, IMMT, INSR, IQGAP1, ITGA1, ITGB1, ITGB6, ITIH4, JCHAIN, KCNIP2, KCTD12, KIAA1143, KRT1, KRT10, KRT14, KRT16, KRT17, KRT18, KRT19, KRT2, KRT5, KRT6A, KRT6B, KRT7, KRT72, KRT8, KRT9, L1TD1, LAMA5, LAMB1, LAMB2, LAMC1, LAMTOR1, LASP1, LBP, LCP1, LDHA, LDHB, LGMN, LIMS1, LMNA, LMNB2, LRP2, LTF, LUM, LYZ, MAP4, MARCKS, MDH1, MDH2, MGP, MNDA, MSN, MT-CO2, MVP, MYADM, MYH10, MYH11, MYH14, MYH9, MYL6, MYL9, MYLK, MYO5A, NACA, NDUFA2, NDUFA5, NDUFA8, NES, NHERF1, NID1, NID2, NIPSNAP2, NONO, NPM1, NPNT, NR2E3, NSFL1C, NUCLEOLIN, NUMA1, OGDH, OLFML3, OR14L1, OXCT1, P4HB, PALLD, PALM2AKAP2, PARK7, PAWR, PC, PCBP2, PCCB, PCK2, PDHB, PDIA3, PDIA6, PDLIM2, PDLIM5, PDLIM7, PDZK1IP1, PEBP1, PFKL, PFN1, PGD, PGK1, PGRMC1, PHB1, PIGR, PKM, PLEC, PLG, PLS3, PMPCB, PNP, PODXL, POLR3D, POSTN, PPIA, PPIB, PPT1, PRDX1, PRDX2, PRDX3, PRDX6, PRELP, PSME1, PTBP1, PURA, RAB10, RAB14, RAB2A, RAB5C, RAB7A, RAN, RAP1B, RASIP1, RBP4, RDX, RIDA, RNASE2, RNH1, RPL10, RPL21, RPL22, RPL27A, RPL29, RPL3, RPL31, RPL6, RPL7, RPL7A, RPLP1, RPLP2, RPN1, RPS14, RPS18, RPS19, RPS27, RPS28, RPS3, RPS8, RRAS, RSU1, RTN4, S100A11, S100A6, S100A7, S100A9, SAA2, SAMHD1, SDHA, SDHB, SEC22B, SEL1L2, SERPINA1, SERPINA3, SERPINB1, SERPINB6, SERPINC1, SERPINH1, SFN, SFPQ, SFRP1, SHMT1, SLC25A13, SLC25A3, SLC25A4, SLC3A2, SLC4A1, SNRPC, SOD2, SORD, SPON1, SPP2, SPTAN1, SPTBN1, SQOR, SRPX, SRSF1, SRSF2, SSR3, STOM, STT3A, STX7, SUB1, SUCLG2, SYCE1L, SYPL1, TAGLN, TAGLN2, TBC1D32, TF, TGFBI, TGM2, TIMP3, TINAGL1, TKT, TLN1, TMEM109, TMEM47, TMF1, TMPO, TMSB10, TMSB4X, TMT1A, TNC, TNS1, TNXB, TPI1, TPM2, TPM3, TPM4, TTR, TUBB, TUBB6, TUFM, TXN, UBA1, UQCRC2, URB2, VAMP3, VASP, VAT1, VCL, VCP, VDAC1, VIM, VPS35, VTN, VWF, WDR1, YBX1, YWHAB, YWHAE, YWHAG, YWHAH, YWHAQ, YWHAZ, ZBTB12, ZNF442, ZYX

Column: mmc3.xlsx-AA1-2-Gene_names
Genes (364): ACTN1, ACTN4, AGR2, AHNAK, AKR1B10, ALB, ALDH1A1, ALDH2, ALDH3A1, ALDOA, ALYREF, AMBP, ANG, ANGPTL6, ANXA1, ANXA10, ANXA11, ANXA3, ANXA4, ANXA5, ANXA6, AOC3, APCS, APOA4, APOE, APOH, ARF5, ARPC3, ARPC4, ASPN, ATP12A, ATP5F1A, ATP5F1B, ATP5MF, AZGP1, B2M, BANF1, BLVRB, C1QA, C1QBP, C1QC, C3, C8A, C8B, C8G, C9, CA2, CACNA1A, CALD1, CALML5, CAP1, CAPG, CASP14, CAT, CAVIN1, CBR1, CCT6A, CD99, CDH1, CETN2, CFD, CFHR1, CFL1, CHCHD3, CHGA, CKB, CLIC1, CLTC, CLU, CNN1, COL12A1, COL14A1, COL18A1, COL1A1, COL1A2, COL3A1, COL4A1, COL4A2, COL5A2, COL6A1, COL6A2, COL6A3, CORO1A, CORO1C, COX4I1, COX5B, COX7A2, CS, CSRP1, CST3, CTNND1, DAP, DBNL, DCD, DCN, DES, DPT, DPYSL2, DPYSL5, DSC1, DSG1, DSP, EEF1D, EEF1G, EEF2, EHD2, EHD4, EIF2S1, EIF4H, ELAVL1, EMD, EMILIN1, ENO1, ENTPD1, ERH, ETFA, EZR, F9, FABP5, FAU, FBLN1, FBLN5, FBN1, FBXL7, FGA, FGG, FHL1, FLG, FLG2, FLNA, FLNB, FN1, FTH1, G3BP1, GANAB, GAPDH, GAST, GDI2, GKN1, GKN2, GNG12, GRIPAP1, GSN, GSTP1, H1-0, H1-2, H1-5, H2AC21, H3-7, H4C1, HADHB, HBA1, HBB, HGF, HLA-A, HNRNPA2B1, HNRNPA3, HNRNPAB, HNRNPC, HNRNPF, HNRNPK, HNRNPL, HNRNPM, HP1BP3, HRNR, HSP90B1, HSPA5, HSPA9, HSPB1, HSPD1, HSPG2, IQGAP1, JUP, KARS1, KPRP, KRT1, KRT10, KRT13, KRT14, KRT16, KRT17, KRT18, KRT19, KRT2, KRT5, KRT8, KRT9, LAMA5, LAMB2, LASP1, LBP, LDHA, LMNA, LMNB1, LMNB2, LTF, LUM, LYZ, MAGI2, MDH2, MDK, MFAP2, MIF, MSN, MT-CO2, MUC5AC, MUC6, MVP, MYH11, MYH9, MYL6, MZB1, NID1, NONO, NPM1, NQO1, NTN1, NUCLEOLIN, OGN, OSTN, P4HB, PA2G4, PACSIN2, PALLD, PDCD6IP, PDIA3, PDIA4, PDIA6, PEBP1, PFN1, PGC, PGK1, PHB2, PIP, PKM, PLEC, POSTN, PPIA, PPIB, PRDX1, PRDX2, PRDX3, PRDX5, PRDX6, PTMA, RAB10, RAB14, RAB3D, RAB5C, RAB7A, RABGGTA, RAN, RARRES2, RBM3, RNH1, RPL11, RPL12, RPL13, RPL15, RPL18, RPL18A, RPL19, RPL23A, RPL24, RPL26, RPL28, RPL29, RPL3, RPL31, RPL32, RPL35, RPL4, RPL6, RPL7, RPL7A, RPL8, RPLP2, RPN1, RPS10, RPS13, RPS14, RPS16, RPS18, RPS19, RPS2, RPS23, RPS25, RPS28, RPS3, RPS3A, RPS4X, RPS5, RPS6, RPS8, RPS9, RPSA, RRBP1, S100A10, S100A11, S100A6, S100A7, S100A9, S100P, SAA2, SARNP, SBSN, SEC61B, SELENBP1, SERBP1, SERPINF1, SFPQ, SFRP1, SFRP5, SLC25A3, SNRPD2, SNRPE, SORBS1, SPCS2, SPP2, SPTBN1, SPTBN2, SRPX, SRSF3, SUCLG2, SYNPO2, TAGLN, TAGLN2, TFF2, TGFBI, TGM2, TINAGL1, TKT, TLN1, TMEM109, TMEM43, TMPO, TMSB4X, TNXB, TPI1, TPM1, TPM3, TPM4, TRA2B, TRIM28, TRMT11, TSPAN8, TSTD1, TUBB2A, TUFM, TXNDC5, UBA1, UGDH, UQCRC1, UTS2, VAMP3, VASP, VCL, VCP, VIM, VTN, XIRP1, YBX1, YWHAH, YWHAZ

Column: mmc3.xlsx-AA1-3-Gene_names
Genes (448): A2M, ACAA2, ACADVL, ACO2, ACTN1, ACTN4, ADAMDEC1, ADCY4, ADH1B, AEBP1, AGR2, AGRN, AHNAK, AK1, ALB, ALDH2, ALDOA, AMBP, ANG, ANXA1, ANXA11, ANXA4, ANXA5, ANXA6, AOC3, APCS, APOA1, APOA4, APOA5, APOB, APOC3, APOE, ARF4, ARPC4, ASAH1, ASPN, ATL3, ATP2A2, ATP5F1A, ATP5F1B, AZGP1, B2M, BCAM, BDH2, BGN, BLMH, C17orf58, C1QB, C1QC, C3, C4A, C4B, C4BPA, C5, C6, C7, C8A, C8B, C8G, C9, CA1, CALD1, CALML5, CANX, CAP1, CAPNS1, CAPZA2, CAPZB, CASP14, CAT, CAV1, CAVIN1, CAVIN3, CCDC61, CCDC80, CDC42, CDH1, CDH13, CETN2, CFD, CFH, CHCHD3, CHST14, CIRBP, CKB, CLC, CLIC4, CLTC, CLU, CNN1, COL12A1, COL14A1, COL16A1, COL18A1, COL1A1, COL1A2, COL3A1, COL4A1, COL4A2, COL5A1, COL5A2, COL6A1, COL6A2, COL6A3, COL8A1, CPA3, CRIP2, CRLF1, CRYAB, CS, CSRP1, CSRP2, CSTA, CSTF2T, CTSD, CTSG, CTSZ, CXCL10, CXCL14, CYB5R3, CYBRD1, CYP2U1, DCD, DCHS2, DCN, DES, DNPEP, DPT, DPYSL2, DPYSL3, DPYSL5, DSC1, DSG1, DSP, DSTN, ECH1, EFHD1, EHD2, EIF4H, ELN, EMILIN1, ENO1, ENTPD1, EPHX1, EPPK1, EPX, ERH, ESD, F13A1, F9, FABP5, FBLN1, FBLN2, FBLN5, FBLN7, FBN1, FGA, FGB, FGG, FHL1, FLG2, FLNA, FLNB, FLNC, FN1, FRZB, FSCN1, FTH1, FTL, GAL3ST4, GANAB, GAPDH, GLIPR2, GNA13, GNG12, GPX3, GREM1, GREM2, GSN, GSTP1, H1-0, H1-5, H4C1, HADHB, HBA1, HLA-A, HLA-DRB1, HNRNPA2B1, HNRNPA3, HNRNPAB, HNRNPH3, HNRNPK, HNRNPL, HNRNPM, HNRNPU, HRNR, HSP90AA1, HSP90B1, HSPA5, HSPA9, HSPB1, HSPD1, HSPG2, HTRA1, HTRA3, IDH1, IGLL5, IQGAP1, ITGAM, ITGB1, ITIH3, ITIH4, JCHAIN, JUP, KANK2, KCNIP3, KCTD12, KPRP, KRT1, KRT10, KRT16, KRT18, KRT19, KRT2, KRT4, KRT5, KRT6A, KRT6B, KRT6C, KRT77, KRT78, KRT8, KRT9, LAMA4, LAMA5, LAMB2, LAMC1, LASP1, LBP, LCN1, LCP1, LDHA, LDHB, LEMD2, LFNG, LGALS1, LGI4, LMNA, LMNB1, LMNB2, LMOD1, LPP, LUM, LYZ, MAP4, MARCKS, MCAM, MDH2, MDK, METRNL, MFAP4, MFAP5, MFGE8, MGAT1, MGP, MMP12, MMP19, MSN, MUSTN1, MVP, MYH11, MYH14, MYH9, MYL6, MYL9, MYLK, MYO1C, MYOF, NDUFA13, NID1, NOG, NTN1, NUCLEOLIN, NUMA1, OGN, OLFML1, OLFML3, P4HB, PALLD, PALM2AKAP2, PARK7, PARVA, PDIA3, PDIA4, PDIA6, PDLIM1, PDLIM7, PEBP1, PFN1, PFN2, PGK1, PGM5, PGRMC1, PHB1, PIGR, PIP, PKM, PLA2G2A, PLEC, PLG, POSTN, PPIA, PPIB, PPP1R12B, PRDX1, PRDX2, PRDX3, PRDX6, PRELP, PRKDC, PRPH, PRSS23, PSMA1, PSMA3, PSMC5, PTBP1, PUS7, QSOX1, RAB7A, RACK1, RNASE3, RNASE4, RPL12, RPL13, RPL18, RPL23A, RPL24, RPL27A, RPL28, RPL3, RPL4, RPL6, RPL7A, RPL8, RPL9, RPLP2, RPN1, RPS14, RPS16, RPS18, RPS19, RPS20, RPS3, RPS8, RPS9, RPSA, RSPO3, RSU1, RTN4, S100A10, S100A11, S100A4, S100A6, S100A8, S100A9, S100P, SAA1, SAA2, SDHB, SEMA3B, SEMA3G, SERBP1, SERPINA1, SERPINE2, SFRP1, SFRP2, SFRP5, SH3BGRL3, SHANK1, SLC20A2, SLC25A3, SLC44A2, SLIT3, SLITRK1, SLPI, SMOC1, SMOC2, SMTN, SORBS1, SORBS2, SORBS3, SPON1, SPP2, SPTAN1, SPTBN1, SRI, SRPX, SRPX2, SSR4, STOM, SULF1, SUPV3L1, SURF4, SYNPO2, SYPL1, TAGLN, TAGLN2, TBX3, TES, TGFB1I1, TGFBI, TGM2, TGM3, TIMP3, TINAGL1, TLN1, TMEM109, TMEM43, TMSB4X, TNC, TNFSF13, TNS1, TNXB, TPI1, TPM2, TPM3, TPM4, TRIM29, TUBB, TUBB3, TUFM, TXN, TXNDC5, UBA1, UTS2, VAT1, VCL, VCP, VIM, VPS35, VTN, VWF, WDR1, XRCC5, YBX1, YWHAZ, ZSCAN29, ZYX

Column: mmc3.xlsx-ACal1-1-Gene_names
Genes (892): A1BG, A2M, ABAT, ABHD14B, ACAA2, ACADM, ACADVL, ACAT1, ACBD3, ACLY, ACO1, ACO2, ACOT7, ACTBL2, ACTN1, ACTN4, ACTR1A, ACTR1B, ACTR2, ADAMTS4, ADCYAP1, ADH5, AEBP1, AGR2, AGRN, AGT, AHCY, AHNAK, AHSG, AIFM1, AIMP2, AK1, AKR1A1, AKR1B1, AKR7A2, AKR7A3, ALB, ALCAM, ALDH18A1, ALDH2, ALDH7A1, ALDOA, ALDOC, ALYREF, AMBP, ANO8, ANP32B, ANXA1, ANXA5, ANXA6, ANXA7, AOC1, APCS, APEH, APOA1, APOA2, APOA4, APOA5, APOC1, APOC3, APOD, APOE, APOH, APOL3, APRT, ARF4, ARHGAP1, ARHGDIA, ARMC9, ARPC2, ARPC3, ARPC4, ARRDC5, ASAH1, ASPN, ASS1, ATP1A1, ATP1B1, ATP2A3, ATP5F1A, ATP5F1B, ATP5F1C, ATP5F1D, ATP5MF, ATP5PB, ATP5PD, ATP5PF, ATP5PO, ATP6V0A1, ATP6V1A, ATP6V1B2, ATP6V1D, ATP6V1H, B2M, BANF1, BCAM, BCAP31, BCKDHA, BCL2L13, BGN, BMP15, BMP5, C1QB, C1QBP, C1QC, C3, C6, C8A, C8B, C8G, C9, CA1, CACNA2D2, CADM1, CALB2, CALCA, CALCB, CALD1, CALML5, CALR, CALY, CAND1, CANX, CAP1, CAPG, CAPN1, CAPN2, CAPRIN1, CAPZA2, CAPZB, CAVIN1, CBR1, CCT3, CCT4, CCT6A, CCT7, CCT8, CD59, CD63, CD81, CD9, CDC37, CDH1, CDS2, CDV3, CEACAM5, CEACAM6, CEP104, CETP, CFB, CHGA, CHGB, CHID1, CHTOP, CIRBP, CISD1, CKAP4, CKB, CKMT1A, CKMT2, CLEC3B, CLIC1, CLTC, CLU, CMAS, CMPK1, CNDP2, CNP, CNPY2, COL12A1, COL14A1, COL18A1, COL1A1, COL1A2, COL21A1, COL3A1, COL4A1, COL4A2, COL5A1, COL5A2, COL6A1, COL6A2, COL6A3, COPA, COPB1, COPB2, COPE, COPG1, COPS4, CORO1C, COX17, COX4I1, COX5A, COX5B, COX6C, COX7A2, COXFA4, CP, CPB2, CPE, CPT1A, CRIP2, CRMP1, CSNK1A1, CSRP1, CST3, CSTB, CTNNA1, CTSD, CTSF, CTTN, CUL4B, CUTA, CXCL12, CYB5A, CYB5R1, CYB5R3, CYCS, CYRIB, DARS1, DAZAP1, DBI, DBN1, DBNL, DCD, DCTN1, DCTN2, DDAH1, DDC, DDX1, DDX27, DDX5, DDX6, DECR1, DENR, DHX9, DLAT, DLST, DNAH3, DNAJB9, DNAJC10, DPP7, DPT, DPYSL2, DPYSL3, DSG1, DSP, DSTN, DTD1, DYNC1H1, DYNC1LI2, ECH1, ECHS1, EEF1A2, EEF1B2, EEF1D, EEF1G, EEF2, EIF1, EIF3B, EIF3L, EIF4A1, EIF4A2, EIF4A3, EIF4H, ELAVL1, ELOC, EMILIN1, ENO1, ENO2, ENSA, EPB41L3, EPCAM, EPHX1, EPRS1, ERGIC1, ERH, ERP29, ERP44, ESD, ETF1, ETFA, ETFB, EWSR1, EZR, F2, F5, F9, FAM120A, FAM162A, FAU, FBN1, FBP1, FETUB, FGA, FGB, FGG, FH, FIGNL1, FKBP11, FKBP1A, FKBP2, FKBP3, FLG2, FLNA, FLNB, FN1, FRMD7, FTH1, FTL, FUBP1, FUCA1, G3BP2, G6PD, GAA, GALNT2, GANAB, GAP43, GAPDH, GBA1, GC, GCLC, GCNT3, GCSH, GDA, GDAP1, GDI1, GDI2, GFPT1, GLA, GLOD4, GNA11, GNAI1, GNAO1, GNAS, GNB1, GNG12, GNG2, GOLGA6L2, GOLM1, GORASP2, GOT2, GPD2, GPI, GPS1, GPX3, GRHPR, GRP, GSN, GSTO1, GSTP1, H1-0, H1-10, H4C1, HACD3, HADHA, HADHB, HBA1, HBB, HBD, HDGFL3, HEBP2, HEXB, HIBADH, HK1, HLA-A, HLA-C, HMGN1, HNRNPA0, HNRNPA2B1, HNRNPA3, HNRNPC, HNRNPD, HNRNPDL, HNRNPH1, HNRNPH2, HNRNPH3, HNRNPK, HNRNPL, HNRNPM, HNRNPR, HNRNPU, HNRNPUL2, HP, HP1BP3, HPGD, HPX, HRG, HRNR, HSD17B10, HSD17B11, HSD17B12, HSP90AA1, HSP90AB1, HSP90B1, HSPA13, HSPA4, HSPA5, HSPA8, HSPA9, HSPB1, HSPD1, HSPE1, HSPG2, HTATSF1, HTRA1, HYOU1, IARS1, IDH1, IDH3A, IDH3B, IGFALS, IGFBP5, ILF2, ILF3, ILK, IMMT, IMPA1, INA, IQGAP1, ITGB1, ITIH1, ITIH3, ITIH4, ITPR3, KHDC4, KHDRBS1, KHSRP, KIF5B, KNG1, KPNB1, KRT1, KRT10, KRT14, KRT16, KRT18, KRT19, KRT2, KRT5, KRT6B, KRT7, KRT8, KRT9, KTN1, LAMA4, LAMA5, LAMB2, LAMC1, LAMC2, LAMP2, LASP1, LBP, LCN10, LDHA, LFNG, LGALS1, LGALS3BP, LGMN, LMAN1, LMNA, LMNB1, LMNB2, LPL, LPP, LRPPRC, LRRC47, LTA4H, LTBP1, LUM, MACROH2A1, MAOA, MAP1B, MAP2, MAPRE3, MARCKS, MATN2, MATR3, MDH1, MDH2, MECP2, MED13L, MESD, MGP, MGST3, MIF, MMP12, MRC1, MRPL10, MSI2, MSN, MSRA, MT-CO2, MTDH, MTPN, MVP, MXRA7, MYADM, MYEF2, MYH11, MYH14, MYH9, MYL6, MYL9, MYO1C, MZT2B, NACA, NAGK, NAP1L1, NAP1L4, NAPB, NAXE, NDRG1, NDUFA2, NDUFA5, NDUFB11, NDUFB6, NDUFB8, NDUFB9, NDUFS1, NDUFS4, NDUFS7, NDUFV1, NDUFV2, NHP2, NID1, NID2, NIPSNAP1, NIPSNAP2, NIPSNAP3A, NME1, NNT, NONO, NPEPPS, NPM1, NQO1, NSF, NUCB1, NUCB2, NUCLEOLIN, NUDT21, NUDT9, NUMA1, NUTF2, OCIAD1, OGDH, OXCT1, P4HB, PABPC1, PAFAH1B2, PAFAH1B3, PAGR1, PAM, PARK7, PARP1, PARP14, PARVA, PAWR, PBXIP1, PC, PCBP1, PCBP2, PCMT1, PCSK1, PCSK1N, PCYOX1, PDAP1, PDCD5, PDCD6, PDCD6IP, PDHB, PDIA3, PDIA4, PDIA6, PDLIM3, PDLIM5, PEBP1, PFDN2, PFDN6, PFKM, PFN1, PGD, PGK1, PGM1, PGRMC1, PGRMC2, PHB2, PKM, PLEC, PLEKHG4B, PLG, PLVAP, PON2, POSTN, PPA1, PPIA, PPIB, PPP2R1A, PPT1, PRDX1, PRDX2, PRDX3, PRDX4, PRDX5, PRDX6, PRELP, PRKAR1A, PRKAR2B, PRKCSH, PRSS23, PSAP, PSMA1, PSMA4, PSMA5, PSMB1, PSMB4, PSMB5, PSMB6, PSMC2, PSMC3, PSMC5, PSMD12, PSMD2, PSMD3, PSMD6, PSMD9, PSME1, PSME2, PTBP1, PTGES2, PTMA, PTPA, PTPN11, PURA, PYGB, QDPR, QPCT, RAB3A, RAB3C, RAB43, RAB5A, RAB6B, RAB7A, RAB8B, RACK1, RAD23B, RAN, RANBP1, RBM14, RBM3, RBP1, RBP4, RDH11, RDX, REEP5, RNH1, RPL10, RPL10A, RPL12, RPL13, RPL15, RPL17, RPL21, RPL22, RPL23, RPL23A, RPL24, RPL27, RPL27A, RPL29, RPL3, RPL36, RPL5, RPL6, RPL7, RPL7A, RPL8, RPL9, RPLP1, RPLP2, RPN1, RPN2, RPS11, RPS14, RPS16, RPS18, RPS19, RPS2, RPS20, RPS21, RPS23, RPS24, RPS25, RPS28, RPS3, RPS3A, RPS6, RPS6KA3, RPS8, RPS9, RPSA, RRBP1, RTCB, RTN3, RTN4, RTRAF, RUVBL2, S100A11, S100A6, SAA4, SACM1L, SCAMP1, SCAMP2, SCAMP4, SCFD1, SCG2, SCG3, SCG5, SCGN, SDHA, SDHB, SEC13, SEC22B, SEC24C, SEH1L, SELENBP1, SELENOP, SEMA3E, SERPINA1, SERPINA3, SERPINA4, SERPINB1, SERPINB6, SERPINC1, SERPINE2, SERPINF1, SERPINF2, SERPING1, SEZ6L2, SF3B2, SFN, SFPQ, SFRP1, SFTPB, SFXN1, SH3BGRL, SKP1, SLC25A11, SLC25A12, SLC25A13, SLC25A3, SLC25A4, SLC3A2, SMC3, SMOC2, SMPD3, SNAP25, SND1, SNRPD3, SNRPF, SOD1, SOD2, SOD3, SORT1, SPCS3, SPOCK1, SPP2, SPTAN1, SPTBN1, SPTBN4, SRI, SRP14, SRP19, SRP68, SRP9, SRPRB, SRSF1, SRSF2, SSB, SSBP1, SSR3, STIP1, STMN1, STOM, STUB1, STX7, SUB1, SUCLG1, SUMF2, SURF4, SYN1, SYNCRIP, SYP, SYT1, SYT7, TAGLN, TAGLN2, TAP1, TARDBP, TBCA, TBCB, TESC, TF, TFG, TG, TGFBI, TGOLN2, THBS1, TIMP1, TIMP3, TINAGL1, TKFC, TKT, TLN1, TM9SF4, TMED10, TMED2, TMED4, TMED9, TMEM205, TMPO, TMSB10, TMSB4X, TMT1A, TNC, TNFSF13, TNS1, TOLLIP, TOM1, TOMM22, TOMM70, TOR1AIP1, TPBG, TPD52, TPD52L2, TPI1, TPM2, TPM3, TPM4, TPP1, TPT1, TRIM28, TRIM42, TRPC7, TSFM, TTR, TUBA4A, TUBB, TUBB3, TUBB4A, TUBB4B, TUBB6, TUFM, TWF1, TXN, TXNDC17, TXNRD1, U2AF2, UBA1, UCHL1, UCHL3, UQCRC1, UQCRC2, USO1, USP32, USP5, VAMP2, VAMP3, VASP, VAT1, VCL, VCP, VDAC1, VDAC2, VGF, VIM, VPS35, VTN, VWA5A, WDR1, WDR87, XPO1, XRCC5, XRCC6, YBX1, YWHAB, YWHAE, YWHAG, YWHAH, YWHAQ, YWHAZ, ZBTB49, ZYX

Column: mmc3.xlsx-ACal1-2-Gene_names
Genes (591): A2M, ABCD2, ABHD14B, ABLIM1, ACBD3, ACO2, ACP1, ACTN1, ACTN4, ACTR1A, ACTR1B, ACTR2, ACTR3, ADH5, AGR2, AGRN, AHNAK, AHSG, AKR1A1, AKR7A2, AKR7A3, ALB, ALDH1A1, ALDOA, ALDOC, ALYREF, AMBP, ANK1, ANXA1, ANXA4, ANXA5, ANXA6, ANXA7, APCS, APEX1, APMAP, APOA1, APOA4, APOA5, APOC1, APOC3, APOE, APOH, ARF4, ARHGDIA, ARHGDIB, ARPC3, ARPC4, ASAH1, ASPN, ASS1, ATL3, ATP1A1, ATP1B1, ATP5F1A, ATP5F1B, ATP5MF, ATP5PO, ATP6V1A, ATP6V1G1, ATP6V1H, B2M, B3GALT5, BANF1, BCAM, BGN, BMP5, BRSK1, BST2, C17orf58, C1QB, C1QBP, C1QC, C3, C8G, C9, CA1, CACUL1, CADM1, CALCA, CALCB, CALD1, CALML5, CALR, CALY, CAND1, CANX, CAP1, CAPG, CAPN1, CAPZA2, CAPZB, CARMIL1, CAT, CAVIN1, CCT3, CD63, CD81, CD9, CDH1, CDO1, CEACAM5, CEP95, CHD4, CHGA, CHGB, CHID1, CHST14, CIRBP, CKAP4, CKB, CKMT1A, CLIC1, CLTC, CLU, CNDP2, CNN1, COL10A1, COL12A1, COL14A1, COL18A1, COL1A1, COL1A2, COL3A1, COL4A1, COL4A2, COL5A2, COL5A3, COL6A1, COL6A2, COL6A3, COL8A1, COPA, COPB1, COPE, COPG1, CORO1A, CORO1C, COX4I1, COX5A, COX5B, COX7A2, CP, CPA4, CPB2, CPE, CPQ, CRABP1, CREB3L1, CRIP2, CSRP1, CST3, CSTA, CSTB, CTNNA1, CTR9, CTSB, CTSD, CTSF, CTSZ, CUTA, CYB5R3, DBI, DBNL, DCD, DCN, DDAH1, DLAT, DMBT1, DMD, DNAH8, DNAJB9, DPT, DPYSL2, DPYSL3, DRC11, DSP, DSTN, DUSP11, DYNC1H1, ECH1, ECHS1, EEF1A2, EEF1B2, EEF1G, EEF2, EFEMP1, EIF3B, EMILIN1, ENDOD1, ENO1, ENO2, ENPP2, EPCAM, EPRS1, ERH, ERP29, ERP44, EZR, F5, F9, FABP5, FAM186B, FBLN1, FBLN2, FBLN5, FBN1, FCGBP, FCHSD2, FGA, FGB, FGG, FH, FLNA, FLNB, FMOD, FN1, FTH1, FTL, GAA, GANAB, GAPDH, GBA1, GC, GDI1, GDI2, GEM, GFRA4, GIGYF2, GLA, GLOD4, GLUD1, GNAO1, GNG12, GOLM1, GORASP2, GPI, GPNMB, GPX3, GRP, GSN, GSTO1, GSTP1, H1-0, H4C1, HADHA, HADHB, HBA1, HBB, HBD, HDAC7, HDGF, HEXB, HLA-A, HLA-C, HNRNPA0, HNRNPA2B1, HNRNPA3, HNRNPD, HNRNPDL, HNRNPH1, HNRNPK, HNRNPL, HNRNPM, HNRNPR, HNRNPU, HP, HP1BP3, HPX, HRG, HRNR, HSD17B10, HSP90AA1, HSP90AB1, HSP90B1, HSPA5, HSPA8, HSPA9, HSPB1, HSPD1, HSPG2, HTRA1, HYOU1, IGFALS, ILF3, INA, IQGAP1, ITGAM, ITGB1, ITIH1, ITIH2, ITIH3, ITIH4, JUP, KCTD12, KRT1, KRT10, KRT18, KRT2, KRT31, KRT5, KRT7, KRT71, KRT75, KRT8, KRT82, KRT9, LAMA5, LAMB2, LAMC1, LAMP1, LASP1, LCN1, LCN10, LCP1, LDHA, LDHB, LFNG, LGALS1, LGALS3BP, LGMN, LIPA, LIPG, LMAN1, LMNA, LMNB2, LRRC15, LSP1, LTBP1, LUM, LYZ, MACF1, MACROH2A1, MAP1B, MAP4, MARCKS, MATN2, MATR3, MBD5, MDH1, MDH2, MESD, MFAP4, MFGE8, MGP, MIF, MMP12, MORF4L1, MSH6, MSI2, MSN, MT-CO2, MXRA7, MYH11, MYH14, MYH9, MYL6, MYL9, MYO1D, NACA, NAP1L4, NAXE, NCCRP1, NDUFV2, NEDD9, NID1, NID2, NONO, NPM1, NR1D1, NSF, NUCB2, NUCLEOLIN, OGN, P4HB, PAF1, PAFAH1B1, PAFAH1B2, PAM, PARK7, PCMT1, PCSK1, PCSK1N, PDCD6, PDGFRL, PDIA3, PDIA4, PDIA6, PDLIM1, PEBP1, PFN1, PGK1, PGRMC1, PGRMC2, PKD2, PKM, PLEC, PLG, PNP, POLR3D, POSTN, PPA1, PPIA, PPIB, PPM1G, PPT1, PRDX1, PRDX2, PRDX3, PRDX4, PRDX5, PRDX6, PRELP, PRKCSH, PRSS23, PSAP, PSMA6, PSMC4, PSME1, PSMG2, PTBP1, PTGES3, PTMA, PURA, PYGB, QDPR, QPCT, QSOX1, RAB14, RAB3A, RAB7A, RACK1, RAD23B, RAN, RBP1, RNF5, RNH1, RNPS1, RPEL1, RPL10, RPL21, RPL22, RPL24, RPL27, RPL27A, RPL3, RPL31, RPL5, RPL6, RPL7, RPL7A, RPLP1, RPN1, RPS14, RPS15A, RPS16, RPS18, RPS19, RPS2, RPS23, RPS27, RPS28, RPS3, RPS8, RPSA, RRBP1, S100A11, S100A4, S100A6, S100A7, S100A9, SAA4, SCAMP3, SCG2, SCG3, SCG5, SCGN, SCRN1, SCUBE3, SEC13, SELENBP1, SEMA3E, SERPINA1, SERPINA3, SERPINB1, SERPINB6, SERPINC1, SERPINE2, SERPINF1, SERPINF2, SFN, SFPQ, SFRP1, SH3BGRL, SH3BGRL3, SHISA8, SLC25A3, SLC25A4, SLC4A1, SLC9A1, SMIM22, SMOC1, SMOC2, SNAP25, SND1, SNRPD3, SOD1, SOD2, SOD3, SPCS2, SPP2, SRP9, SRSF1, SRSF2, SSBP1, SSR3, STAT1, STOM, SUB1, SURF4, SYT12, TAGLN, TAGLN2, TAGLN3, TALDO1, TF, TFF3, TFG, TG, TGFBI, THBS1, TIMP1, TIMP3, TINAGL1, TKT, TLN1, TMED10, TMED2, TMED9, TMSB10, TMSB4X, TMT1A, TNC, TNS1, TOLLIP, TPD52, TPI1, TPM1, TPM2, TPM3, TPM4, TPP1, TPT1, TRIM27, TRIM28, TTC5, TTR, TUBB, TUBB2A, TUBB2B, TUBB3, TUBB6, TUFM, TXN, UBA1, UCHL1, USO1, USP34, VARS1, VAT1, VCL, VCP, VDAC1, VDAC2, VGF, VIM, VTN, VWF, WARS1, WDR1, WDR64, XRCC6, YBX1, YWHAB, YWHAE, YWHAG, YWHAH, YWHAQ, YWHAZ, ZKSCAN5, ZYX

Column: mmc3.xlsx-ACal1-3-Gene_names
Genes (255): ACTN4, AHSG, ALB, ALDH9A1, ALDOA, ALDOC, ALYREF, ANXA2, AOC1, APCS, APOA1, APOA2, APOA4, APOD, APOE, APOH, ARF5, ARHGDIA, ARID4B, ATP5F1A, ATP5F1B, ATP6V1E1, AZGP1, B2M, BANF1, BCAM, BEND4, BGN, BLVRB, C3, C9, CALCA, CALCB, CALD1, CALML5, CAP1, CASP14, CASP7, CBR1, CD63, CD9, CDC37, CDH1, CEACAM5, CFB, CFH, CFL1, CHGA, CHGB, CLIC1, CLTC, CLU, COL14A1, COL18A1, COL1A1, COL1A2, COL3A1, COL4A1, COL4A2, COL6A1, COL6A2, COL6A3, COX4I1, CSRP1, CST3, CSTA, CTSB, CTSD, DAB2IP, DCD, DNASE2, DPYSL3, DSC1, DSP, EEF1D, EEF1G, EEF2, EIF3H, ELAVL1, EML2, ENO1, ENO2, F2, F9, FABP5, FBN1, FGA, FGG, FKBP3, FLG, FLG2, FN1, GAP43, GAPDH, GNG12, GRP, GSDMA, GSN, H1-0, H1-10, H1-5, H4C1, HBA1, HBB, HMGA2, HMGN2, HNRNPA2B1, HNRNPA3, HNRNPD, HNRNPK, HNRNPM, HNRNPU, HP, HRNR, HSP90B1, HSPA5, HSPB1, HSPD1, HSPE1, HSPG2, HTRA1, IDH2, IFI30, ITIH2, KHDRBS1, KRT1, KRT10, KRT17, KRT18, KRT2, KRT5, KRT7, KRT8, KRT9, LAMP1, LASP1, LDHA, LGALS1, LGALS3BP, LMNA, LMNB1, LMNB2, LUM, LYZ, MATN2, MGP, MRPS9, MSN, MUCL1, MYH11, MYH13, MYH9, MYL6, NACA, NFIB, NONO, NUCLEOLIN, P4HB, PARK7, PCNT, PCSK1N, PDIA3, PDIA4, PEBP1, PFN1, PGK1, PIP, PKM, PLG, POSTN, PRDX2, PRKAR1A, PRKCSH, PRPF8, PSMA1, PSMC5, PTMA, PTMS, QDPR, RAB21, RAB2A, RALGAPA2, RAN, RBMX, RICTOR, RPL13, RPL18, RPL26, RPL4, RPL6, RPL8, RPS10, RPS19, RPS9, S100A4, S100A6, S100A7, S100A8, S100A9, SBSN, SCG2, SCG3, SCG5, SCGN, SCUBE3, SDC1, SDC4, SELENOP, SERPINA1, SERPINA3, SERPINF1, SFN, SFPQ, SH3BGRL3, SHROOM3, SMOC2, SOD1, SPCS2, SPP2, STARD10, STMN1, TAGLN, TAGLN2, TALDO1, TF, TIMP3, TKT, TLN1, TMED7, TMEM163, TMSB10, TPD52, TPI1, TPM4, TRIM28, TXN, UBA1, UCHL1, USO1, VAMP3, VCP, VGF, VIM, VTN, VWA1, XRCC6, YBX1, YWHAB, YWHAE, YWHAG, YWHAH, YWHAQ, YWHAZ, ZNF260, ZRSR2
